Paper: PMC10019710 (part 1 of 2)
Source: Rummagene, which extracts columns of genes from supplementary tables. Genes are given as human symbols even where the study used another organism, and not in the table's order.

Column: pone.0281637.s004.xlsx-common_genes_hub_genes-Label
Caption: **S4 Table**  Detailed summary of the hub genes for the common and disease-specific gene signatures.(XLSX)  Click here for additional data file
Genes (907): HBP1, TP63, FOXO1, PSMG1, GRAP, SQLE, LDOC1, EPB41, HDAC8, DLST, CRKL, SHC2, TERF1, RAD23A, RPS5, EIF4A3, AATF, LRRC47, SNRPE, JAK3, CCP110, LAPTM5, NRIP1, XPO1, STXBP2, LYL1, ZNRD2, ZNF253, CDC42, PSPH, BRCA2, GSK3B, RINT1, IMPDH1, CUL4B, H1-3, CBX7, CTPS1, HSPA1B, REL, TADA2A, HDGF, CUL5, PHAX, RPS10, CEBPB, CCNA2, ETS2, RELA, ELSPBP1, NCK1, SUMO1, CREB1, CHAF1A, TNFRSF1A, ARHGAP17, GRIN2B, MCM7, COPS7A, PDZD4, DIABLO, ALK, LRRK2, MCC, SYNJ1, COPS6, OASL, SPDL1, NDEL1, CDK3, TINF2, M6PR, KLK7, ACVR1B, GAB2, MRPS28, RPL23, ELANE, CEBPG, VHL, GSPT1, SNRPD2, FAU, NUDT3, GABARAPL1, TCAF1, RPS29, CDK4, HTT, FBXO25, DVL1, RB1, MICALL1, POLD1, CNOT3, LIN54, SPI1, P2RX7, LIG3, CCAR2, PAK6, MAPK8IP2, BATF, GFI1B, RPL9, YWHAE, EIF2AK2, SETD5, ILK, CDC20, CACYBP, SUPT7L, PIK3R1, MAGOH, PFDN1, VOPP1, INCENP, TRIM55, HSPA8, NARS1, USP45, PPP1CC, TNFSF13, ZNF626, PRF1, TMLHE, CUL3, RPL23A, SHMT2, USP4, CDK1, POU3F2, PSMD4, UBE2I, SIRT1, CNOT7, TNFSF13B, IFT54, H2AC8, RPS6, TRIM28, SERPINB2, KAT5, ANXA3, PACSIN2, NFYB, REPS2, HSP90AB1, MDM2, GNB2, POLB, CARS1, RPL6, UIMC1, NDE1, ACVR2B, ANKRD28, HNRNPH1, EIF4B, KCND3, KLK5, GH1, NEB, CCDC85B, KRT1, AP1M1, PTP4A2, XRCC5, HSP90AA1, PPP2R1B, NR4A1, CEP126, CLASP2, MEPCE, TRIM33, PRMT3, CDT1, ITCH, EEF1G, E2F5, ANXA7, PRC1, TSC2, CCT6B, YWHAZ, UBQLN2, EIF3A, DPPA4, CEP70, VPS54, AKT1, BMP2, SMARCD1, EGR1, PAFAH1B1, RAD17, ACVRL1, CDK12, DST, SMC3, PA2G4, LNX1, RPS12, H3-4, UBD, BMI1, IRAK2, KIF2C, FUNDC2, PPP1CA, ATF3, GPRASP1, RAD50, MRPL58, PXN, FOLR1, UTP14A, GAB1, TRAF6, VPS52, PHB1, DYRK1B, PRDM1, IGF1R, DDIT3, H1-1, CAMK2D, CUX1, RYK, DTNBP1, NF2, HERC4, MDFI, RAC3, SRC, RPL29, WDR5, MPRIP, RPS25, CDK5RAP2, WAS, SERTAD2, FBXL5, DNM1, RPS27L, APBB1IP, ID2, ARF6, PCGF3, MYF6, RPS23, DAXX, USP37, MAPK15, KHDRBS1, RIPK3, PRMT1, HDAC6, POT1, RPS18, STX6, PCGF5, CD40, MLH1, IMPDH2, FBXO5, CDK7, SNX19, LAMTOR5, INHBA, SET, TPM4, CDC42SE1, EIF6, EIF4G1, EIF3B, FN1, LYN, WEE1, PQBP1, TNFAIP6, CTBP2, RAE1, ONECUT1, PKMYT1, C12orf57, ATXN3, TNFRSF13B, UBE4A, FOXO4, FANCC, PRKACB, ITGA4, OGDH, PITX3, MYC, AHR, DAB2, GAS7, STX4, MAP3K3, GSPT2, THOC7, IDH3B, ISG15, FNBP1L, MTUS2, RPS4X, UHRF2, CDCA2, DNM2, BHLHE40, ENG, MARCKS, COBL, TBL1XR1, SNAP23, DR1, FXR2, SETDB1, KIF11, E2F1, VDR, GALNT4, BMP6, NEDD8, RPL36, RNF167, HERC3, EPN1, ID3, MED1, RBM42, CDKN1A, SMURF2, VCP, ALDOA, TP53, GATA4, AEBP2, LARP1, PUF60, ATP6V1E1, HIPK4, DDX3X, MT-ATP8, CLIC3, EGFR, IL16, GNL1, HDAC3, UFD1, EMD, YWHAQ, RACGAP1, PITPNM1, TNNC1, STAT1, NUP107, ELAVL1, DCUN1D1, TFDP2, TAF1, TSG101, HMGA1, ILF3, MRPL20, COG8, FAF2, IKBKE, PRDM14, CSK, EIF3H, CSNK2A1, IQCB1, MBP, HSPA4, DOCK9, LATS1, SNRPF, BCL2, TMED9, AK5, RPS3, USP19, GPS2, XBP1, IKBKG, TUBB, PBK, EED, PPP1R12A, EEF2K, MAPRE1, IL7R, PSMD3, SLC25A5, RELB, SKP1, RPL11, CLIP1, UPF1, BCAR1, ALDOC, MYT1, STRAP, TSPYL2, CLASP1, ATXN7, EIF3I, CCNA1, LZTS1, IKZF5, RPL21, IGSF21, MYB, DCPS, ROBO3, UBL4A, CDKN3, TPR, PACSIN3, RPS6KA1, RXRA, WDR59, USP13, ZRANB2, PPP1R12C, TCF12, CSNK2B, PEX14, RPL7A, POLG2, INHA, HMGB1, RBL1, UBR1, TNFRSF10D, EP300, RBL2, CDK2, RPS27, KLHL25, RPS3A, USP11, PCLAF, RPS9, LGALS1, RPA1, RPL19, COPS8, PHLDA3, DNMT3B, RRN3, HNRNPK, UBC, ARRB1, WIPF1, EIF2S3, CBX8, YWHAG, PACSIN1, KIF26B, SUMO2, PABPC1, PSRC1, PAX5, RAD21, PRKACA, CCNE2, SMC1A, RPS21, RPSA, CAND1, SP1, MOV10, FTH1, SYNJ2BP, GZMB, SEC23A, PYM1, CCNB1, TNIK, PMS1, EPS15L1, KRTAP4-12, CIITA, FAM107A, TXNDC5, ETF1, ATF4, PCNA, ACO1, IRF3, UBE2G2, KBTBD7, SPTAN1, BRME1, HNRNPA2B1, RPL15, USP5, GOLGA2, RPL10A, ARID4A, CLTC, NUCLEOLIN, GAPDH, IDE, ERBIN, MAPK10, B3GNT5, SRBD1, RPS8, PPP2CA, BRCA1, COBLL1, E2F4, CCNF, UBQLN4, SGTA, KRT18, NASP, BUB1, SHC3, PINX1, NEDD4L, PAXIP1, RPL18, STING1, SMG1, ZNF3, RPL37A, RPL7, KRT15, ORC2, TSC1, FUBP1, HLA-B, PRKCZ, EIF3C, PCGF6, ANXA4, HDAC5, RPL10L, HERC6, CCND1, NUP153, ISCU, UCHL5, CDC6, ZNF250, ANAPC4, HDAC7, RPS16, CSN3, RRM2, CCNB2, FOXM1, CREB3, JADE2, SPTBN1, BTRC, CTNNA1, SRGN, RBMX, SMC2, APC2, PGC, SNX1, USP7, TSR1, RAC2, CDKN1B, TK1, LIN37, POLG, POLL, RPL5, PCGF2, NMT2, RPLP2, AFG3L2, COIL, CBFA2T2, ATXN2, TNFRSF17, FHL2, CUL1, LIN52, ARAF, ZNF408, RHOA, SIAH2, ATP6V1C1, HERC5, SGCG, PAN2, RPS26, AGO4, NCOA6, ATG7, MME, ITGB3BP, KCMF1, SNW1, EIF4EBP1, RBBP9, CTTN, TFDP1, BCAR3, ARRB2, HTRA2, SEZ6L2, STIM1, CNNM3, HNF4A, PCGF1, HNRNPA3, DDX60L, CFTR, CDKN1C, NSFL1C, TBCB, RPS14, SMARCA4, BIRC2, SKP2, APOA1, SUV39H2, MKI67, TMBIM4, KAT7, EIF3K, SAMHD1, SF1, SSBP1, ACVR2A, RPL14, EIF3L, RPL13, PIAS4, RPS28, BECN1, MYO15A, CDK5, APC, NFIL3, GABARAP, PSMA6, CSNK2A2, IGSF1, CAMP, FTSJ1, VCAM1, RAC1, RPL4, RPS2, CCT2, TCF3, SIRT2, RIOK2, KCTD3, ASAP1, FANCA, RTKN2, DCAF7, RBBP8, TNFRSF13C, UCHL1, YTHDF2, NUCKS1, MAPK6, H2AX, INHBB, AURKB, SIRT7, HGS, FZR1, NKX2-5, CCNB1IP1, LRP1, CLN3, FOS, AGO3, GADD45A, VPS53, RPS24, DCTN1, CTNNB1, LSM8, NTRK1, KMT2E, RPS13, THOC1, NCAPD2, H1-0, PML, RNF2, AGAP2, SLC26A8, PSMF1, PSMD1, NXF1, NFYA, RUNX1, LDHC, CYFIP2, LMNB1, ARHGAP32, GSTM3, COPS5, CTSG, NPM1, UBR5, PLCG1, ABLIM1, RBBP4, FAM50B, SUV39H1, RPL24, ATG5, RGS2, ANKRD24, ORC1, GADD45B, NOS3, KCTD10, MMS19, HIVEP2, SHMT1, BTK, DEDD, NCAPH, TCF4, SMAD3, HSF2, UBE3C, RPS17, EIF3G, POLR2F, RBPMS, RPS15, B2M, RPL38, EPAS1, EHBP1, BAG6, HNRNPD, EIF3M, BIRC5, CCNE1, NCAPG, HIRA, CREM, SYNM, USP32, EIF4G2, PARP1, UNC119, CKS2, TOP1, FBXO6, OLA1, BRF1, CCND3, HNRNPM, POLR2A, MLKL, APP, RPS7, HDAC4, TRIM63, MAGI2, CREBBP, EIF3D, CEBPE, WNK1, TASOR2, LHFPL2, NPHP1, EIF3F, MUC1, JUN, GRAMD4, SPAG5, MAP3K7CL, RDX, CASP3, NPLOC4, HNRNPA1, LBX1, DLG1, CSTF2, IDH3A, PSMA1, PRKCB, TGS1, MRPL53, RAB35, SAP30, TUBA1A, B4GALT5, CNOT2, ACVR1, CYLD, XRN2, H4C3, SMC4, PLEKHF2, H1-5, PLEC, SUZ12, PCBD1, BMP7, SMAD2, NELFB, MAPK8, MYOD1, PHC2, HDAC2, FYN, CD8A, HDAC1, GADD45G, NME2, RPS15A, FOSL1, XRCC1, CDC25C, SMURF1, BATF3, FBXW11, PTP4A3, GDF5, RING1, YTHDC1, LIN9, RPS19, MLX, FHL1, WASL, DGKZ, ADD1, ZBTB16, ATF2, ESR1, AURKA, TRIM37, POLR1C, EIF4A2, ATF1, RND1, NR0B2, MYBPC1, H3C2, EZH2, CLINT1, GNL3L, CXCR1, FANCG, CSN2, SFN, PPP2R1A, EIF4A1, SLC4A1AP, CREB3L1, EIF3E, MAP2K3, MZF1, CDK6, CKS1B, PRCP, SMN1, OSBP, DLGAP5, SPRR2D, PLK1, EIF1B, DYRK1A, SNX2, ACD, MAP4, YWHAB, FAM135A, CALM3, MYF5, ATXN1, MDC1, ANXA11, RAF1, RPS20, CREB3L3, UBR4, KAT2B, FEN1, CCDC69, MYH9, KLHL8, GRB2, VPS51, RPL12, XPO7, PRTN3, CRK, PRKAR2A, CHD3, CDC27

Column: pone.0281637.s004.xlsx-RA_up_hub_genes-Label
Caption: **S4 Table**  Detailed summary of the hub genes for the common and disease-specific gene signatures.(XLSX)  Click here for additional data file
Genes (617): IRF1, SMAD1, STX4, PSMC5, UBL4A, CUEDC1, TRIM28, RB1, AHR, PRKCA, COPS3, TPP2, ACVR1, ELAVL1, EP300, CUL1, UGGT1, GFM1, BMP2, BMP6, DTNBP1, RUVBL2, HLA-A, LRP1, PGC, CSDE1, LIN54, PLA2G4A, CD200R1, KRT1, NOTCH2, TAP1, PFN2, VPS29, PRF1, PSMA6, ARFGAP1, MSN, MEX3A, PHTF1, IRF8, USF1, EDA, CDK1, POU5F1, AIMP1, ACTN4, TSPAN15, NEBL, PPL, REEP5, AXIN1, DLG2, CAMP, CENPO, SMAD2, ELANE, PSME3, UBC, PPP1R16A, FBXL15, EDAR, ACAT1, MRPL41, KRT18, CCNB1, TRAF4, IMPDH2, RGS2, TNFRSF17, RELA, JAK1, LHFPL2, PGD, INHBB, PSMD6, INHA, PIGR, CD1A, SREBF2, TNFRSF13B, BIRC2, ETV4, MYBPC3, INHBA, SMAD3, NUSAP1, HSPH1, POLR2A, AKAP13, VASN, P2RX7, COPB2, GAPDH, NFATC1, MRPL19, CREB3L1, EIF1B, AP2B1, SYNJ2BP, CLTC, CDKN1A, PCGF2, FGR, ACBD3, CD200, TAP2, PRMT3, SMAD7, TNNT1, PPP1CA, CD1B, ANXA4, ATXN10, CCNA2, FAN1, SMURF1, RUNX2, RAD23A, CTNNB1, NR1H2, MSH4, COL17A1, ACVR2B, PPP1R9A, MAGEA11, MAPK15, MLF1, NUCLEOLIN, GMEB1, ITGB2, LNX1, LIG1, NFIL3, TBC1D19, PGM3, ARHGAP5, ERBIN, SACS, NUDC, HIRA, TNPO3, LAPTM5, CCAR1, KLRC1, SRGN, SP1, EFNB1, FOS, BMP7, HLA-G, RNF11, METTL18, KLRD1, PRKG1, MTERF1, NFYB, TP53, TERF1, PRTN3, UBR4, RBL2, BRCA1, CKB, CDC42, H4C3, IBTK, UIMC1, TSC22D4, DAXX, CSNK2A2, UTRN, STX12, RAG1, SGTA, IGSF21, ZNF292, MAGI2, UBR1, HMGB2, EGR1, B4GALT5, TCAP, HERC5, TRAF6, ABCB1, HIPK2, E2F1, CDC27, LEF1, HCK, PVR, KLF5, B2M, SNTB1, FZR1, BBS10, TGFBR1, UBQLN2, APOA1, RNF213, UBB, GIT1, FLNB, SPRTN, HNRNPA0, LTA4H, PPARA, ARG2, YWHAZ, TXNDC17, ATF6, COPS5, WDR74, CDKN1B, XRCC6, MDC1, ZNF579, CANX, RBL1, TYK2, CBR1, SKP2, PSMD1, CRMP1, JUN, ONECUT1, EGR2, IRF2, SURF2, OXCT1, COPS6, PRKN, YWHAG, NFKB1, MLH1, ORC2, TTN, HLA-C, GSTM3, ACVR1B, CD8A, CHD3, BPGM, GART, PIN1, NUCB1, AR, MEX3B, NUDT21, HGS, PLOD2, DYRK1B, DST, SNRNP70, ATP4B, DTNB, RAP1B, CREM, KLK5, RCL1, CAV1, CTPS1, REL, CREB3, PRKCSH, FYN, HDAC3, NOMO1, BAX, CDK2, BHLHE40, ACVR2A, STXBP2, GNAQ, CENPU, SPEN, OS9, ANAPC4, RNF20, CDK7, GRB2, FBXO6, CKS2, CDC20, GSK3B, PSRC1, PRSS23, FAP, PTGS2, HMGA1, TRAF2, NEB, ORC1, CDT1, KLK7, TP63, UBE2L3, UBE2D1, FHL1, CHAF1A, GNAI3, KAT2B, PPP1CC, DGCR2, CTBP2, RHOA, CENPN, LRFN1, SNX16, TNNI2, PGR, CDK3, TNFSF13, VTN, ZBTB41, HMGB1, UBE2D3, ARID4A, XPC, MON1A, PSMD4, ZYX, WDHD1, SCAF4, BRME1, FLOT1, ZBTB48, CALM3, MCM3, SNTA1, HDAC6, PARP1, CUL3, PLK1, EGFR, CTSG, BAG6, TP53I3, MAPK8, CALU, VDR, SRC, RABAC1, CXCR2, CREB1, NARS1, PCLAF, ATP5F1B, UNC119, SDHB, GRIK5, CXCR1, COMT, BATF, CCM2, DYRK1A, ARHGEF1, ID1, MPDZ, PSMA2, CREB3L3, HDLBP, DCAF6, CTBP1, CDC6, XPO7, IGF1R, GZMB, NIPSNAP1, TRAPPC2, DAZAP2, EEF1A1, EIF3F, SET, CEP126, MYC, PARD6A, GZMA, CDK6, NR3C1, NFYA, PLAUR, IGSF1, MYOZ1, FLNC, CENPQ, ARHGEF12, KNG1, LIN7B, CREBBP, VMA21, RANBP3, LMCD1, APP, SPTLC1, CYP1B1, BAG1, GDF5, GFI1, TRIM33, FEN1, PRKCG, SAE1, SDHAF2, CEBPG, PSMB4, EIF3E, CTSB, RHPN2, RNF111, SCN5A, GNAS, CDK4, ISG15, RBX1, LDHB, SMURF2, USF2, ATG5, MRPL2, NECTIN2, TSC2, HAUS5, SPART, USP37, RAD21, FAM76A, IL6ST, HSPB1, TUFM, HFE, CTNND1, CDKN1C, GOT2, HOXB9, CKS1B, IRF4, BATF3, SMAD6, SEC23A, RPA1, TERF2, AKT1, DR1, FCGRT, CDK5, PTGIS, FHL2, POU2F2, FADD, TAPBP, ANXA3, GDE1, CTNNAL1, SKIL, HDAC4, CD1D, H1-5, SF1, PRPF8, PTPN12, IGF2R, PLAU, CLDND1, SEZ6L2, ATF2, SFT2D1, TFAP2A, FAF1, ACVRL1, DLG3, A2M, CD40, COPS2, PICK1, TNFRSF13C, RAB2A, ARHGEF11, SP3, UXT, CEBPB, IER3IP1, RUNX3, USP15, PACSIN2, SF3A2, MLH3, SCAF8, NR1H3, RLIM, CENPM, SUMO1, HNF4A, POLR1H, PCBP1, ERBB2, FARSB, VCL, TGFBR2, MAPRE1, TFRC, DYNLL1, NEK3, DAB2, SAMHD1, TNFRSF1B, GANAB, SARS1, RPL24, PSMA3, JUP, PITX3, ADCY5, TNFAIP6, UGP2, ACTA1, ACTN1, FN1, ABCA1, AOX1, KLF6, H1-1, PCNA, MEX3C, DDR1, DES, PRC1, SIRT7, SUPT5H, LCOR, ITGAM, UHRF2, HDAC1, HNRNPA1, CTTN, CENPP, STAT1, LYN, ACOX3, ENG, DDIT3, CUL4A, ID3, E2F4, ANXA11, COPS7A, ESR1, SNAP23, TMEM139, ITGB3BP, CTSA, PRKCB, TBCA, FZD5, NEDD4, ABRAXAS2, CEL, HLA-B, VHL, CSNK1A1, CBX8, EHD2, SUMO2, HSPA8, STAMBP, EIF2AK2, TGM2, GNA15, NFKB2, PRMT1, GMPS, TXNIP, IFT54, IKBKG, NEK1, TNFSF13B, RIN3, SMAD5, ATF1, UBQLN4, TFAP4, SPI1, SNTB2, SELENBP1, TUBB2B, EEF1G, ECHS1, CEBPA, CD226, DUSP21, CLTA, KLK8, PSAP, DNAJB6, LILRB1, DNPEP, NDUFA1, SWAP70, PABPC1, LIN37, TFPI2, ALB, OASL, IKBKB, NINL, HUS1, SQSTM1, TNNI3, ITGB4, EIF3L, CXCL1, BRCA2, ACKR1, CEBPD, CEP70, RNF123

Column: pone.0281637.s004.xlsx-RA_down_hub_genes-Label
Caption: **S4 Table**  Detailed summary of the hub genes for the common and disease-specific gene signatures.(XLSX)  Click here for additional data file
Genes (1013): PDE12, CLNS1A, DLG1, POLR2F, ALDOC, PFAS, KXD1, VDAC1, RIGI, DUSP1, TSG101, HDAC4, DVL1, MRPL40, RPL35, HNRNPU, ALOX5, PXN, PHLDA1, TPR, CAMK2D, PDGFB, LRP1, PPP4R3A, BCAR3, TONSL, AEBP2, SCAND1, WWP1, RASL11B, RPS6KA3, FBXO6, NUP58, PCM1, CAPRIN1, SLC4A1AP, KCNA1, CNST, MSN, MAP2K2, GMPS, PTPRE, RPS18, CDC37, ACD, MAP2K1, TDRD3, MC1R, RALY, MRPS26, USP45, FAM50B, AVPR2, RPS28, DDX10, CDC16, NDUFV2, LNX1, ANOS1, CLASP1, TARBP2, CDK12, CACYBP, CTNNA1, CLTC, AKR1C1, MTMR9, MEPCE, MAPK6, AURKA, SMAD1, FASN, MRPL58, IQCB1, TP73, ELAVL1, FOSL1, ZNF219, RPS5, CD177, MAP2K3, GSS, FLNB, JUN, SERPINB6, E2F8, SAP30BP, LEO1, BACH1, GH1, MAP3K3, ITGA5, NOTCH1, KLHDC2, DNAJA1, LGALS1, PTK2B, FMNL1, UTP14A, GMFB, PSMA6, TTI2, RHOT2, FNBP1L, RPS24, GNL2, BLVRA, YWHAE, HDAC2, LCK, MYOZ2, WDR36, RPAP3, POLR3G, HNRNPR, CBX5, GPBP1L1, RNPS1, RPS14, EIF2B3, MED23, RPS23, UBQLN1, ZNF383, MAPRE1, RPL36, PEA15, A2M, POLR3H, PA2G4, TBCB, EP300, RAF1, GLB1, PRMT2, GAB2, PAPSS1, PCGF1, ARL3, ATF2, MAGED1, BARD1, EIF4B, ECPAS, CLIP1, SEC23A, RTCA, COX15, MTX1, APP, COPS7A, APC2, DHPS, EIF4E, PCGF2, EWSR1, NDUFAF3, DDX19B, SERP2, ECSIT, H2AC8, TMSB4Y, GNPDA1, STK24, HLTF, ELK1, MPV17, PTPRK, DCUN1D1, DLG4, RPS26, PSMG1, RWDD2B, KIF2C, IKBKE, TELO2, H2AC18, TRIM37, C12orf57, TRPV5, EIF3C, SERBP1, RXRA, ZNF250, DCC, POLR3F, YES1, IFT54, RNASEH2B, USP11, EIF4G2, EDC4, FLNA, PTPRB, CPXM1, ALK, MPP3, CPSF7, UQCRFS1, ARRB2, RPS13, POU3F2, ULK2, TRAF3, SREBF1, SSBP2, RMND5B, FAU, INSR, PRKACB, SIRT7, MYH9, CUL2, BMPR2, PTPN7, EIF3A, HNRNPA0, MNS1, ARRB1, MED4, ACTL6A, GTF3C3, HDAC6, CFTR, EIF2AK4, POLR3B, ARL2BP, KCTD10, PSEN2, ARF6, HIVEP2, AGO3, USP10, WBP4, BNIP3L, PCBP1, PYM1, ID2, YTHDF1, NTNG2, MSC, CTNNB1, GTF2I, PRKAA1, DPPA4, BRCA1, GORASP2, FUS, GINS3, APOA1, PCGF5, NOSIP, HSPA1B, RPS9, THOC7, CD2BP2, STRAP, MAPK13, CHERP, PSMF1, RAE1, CCNB1, VPS16, USO1, G3BP2, CYP2C8, KLHL25, FN1, MYL6, TTI1, WDR83, PRTFDC1, SPRR2D, ZBTB1, PRKAB1, EIF4A1, VCL, HERPUD1, FANCA, PRMT3, TRIM5, DUSP5, FBXO5, PRPF19, PFKFB1, RAP1GDS1, BTK, WIPI2, IL4, H4C3, ITGB5, ZNF184, NDUFA5, HMGN4, POLR3D, RPS6KA1, HMGA1, TMEM126A, OSBP, BAG6, PTPN11, PML, NINL, IL13, RBMX, DNAJB6, FANCC, PCGF3, BCAT2, WDR62, UBE3C, EIF4EBP3, OLA1, LYN, GTF3C4, BMI1, BAP1, MAST1, UBTF, LAMTOR5, PAK2, NPLOC4, PHB2, BEND5, CBX8, MKNK1, C1QBP, KCNA5, ARHGDIA, SF3A2, IL7R, SAMM50, MED16, HSP90AA1, CDK6, RING1, NUP153, CPSF6, HSF4, EIF3F, SMARCAD1, SALL2, PTPRJ, DNAJB1, PPP2R1A, NDUFS8, GTF3C1, HADH, TASOR2, TPM4, CAND1, EIF4EBP1, ATP6V1E1, PDZK1, KRT15, OGDH, ETV1, RPS15A, PLK1, YWHAG, YWHAQ, RACK1, RSL1D1, MAPK1IP1L, GEM, BUB3, HDGF, IER3, GPR37, UBD, C11orf16, SLC25A17, RPS3A, RPL28, ABLIM1, GNL1, HDAC5, HSF1, MAGOH, CDC73, BTRC, NRIP1, CUEDC2, NOC4L, DIABLO, MEOX2, EPRS1, COPG1, RNF2, MTOR, GADD45GIP1, SLC1A1, FAM107A, H3C2, ATXN3, GEMIN5, RPS19, CREBBP, MTCP1, MYO1F, HSPA2, RNF183, NUP188, ATIC, APOA2, CDH1, PIN1, TMEM177, PTEN, SAP18, FPR1, SDC1, SUMO2, CCT6B, ELAVL3, HDAC3, SPP1, MOV10, PAXIP1, LDOC1, ATP5F1B, PDGFA, TSC22D1, KCND3, KCNA3, RFX3, TSPAN3, SUV39H2, KRI1, RUFY1, FAM131C, CDC23, NEDD8, SIRT1, UBR5, NONO, RPS16, CSN3, VCP, THOC2, MRPL45, PTBP1, CEACAM5, CACNA1A, ZFP36L1, MRPL10, H2BC15, PLSCR1, SF3B4, FZR1, CYLD, FAF1, UBL4A, PRPSAP1, IFRD2, EMD, CPVL, CTNNBIP1, POLR1C, LIN37, WWP2, ULK1, ELK4, VCAM1, PTTG1, CCDC69, SELENOI, ATP6V1A, BLZF1, MBP, TXNDC5, ACO1, DDX42, SRSF5, MBD3, SETD5, E2F1, RPLP0, SMC3, SSBP1, SUZ12, AP1M1, XRCC5, RHO, NARS1, IMMT, SAMHD1, MRPL20, ISG15, EEF1A2, HAX1, CLASP2, KRR1, WDR4, TRAF6, SRBD1, NUP214, HIF1A, CORO1B, POLG2, ANAPC5, SNRPC, UBE2D3, TERF2, RPS29, RPS3, SF1, NPM1, ANAPC2, BRME1, CASP4, HTRA2, MCAT, TRRAP, BTBD10, PCGF6, PINX1, ANAPC13, LAPTM5, ATXN2, HEXA, STIM1, TRIM33, NDRG1, MTX2, DHX9, PLEKHO1, TULP2, DCK, ESR1, TH, PHF20, PTPRG, SQLE, NDUFS3, NRAS, MRPL11, ATG2A, DPYSL2, SCARB1, RAC3, EIF4A3, STAB2, FBXL5, BAZ1B, CXADR, CENPE, TRIM63, SDHA, PIDD1, UBC, ALDOA, HNRNPUL1, TOMM22, RPS8, NOL6, ADSL, ZNF165, PDAP1, TGIF2, UBA52, CD3D, NUP62, PHAX, ADAM17, XPO7, SQSTM1, CYC1, ELAVL4, NTMT1, SKP1, MRPL41, RECQL5, PRUNE2, EIF6, G3BP1, KDM1A, SQOR, CLN3, SFXN1, CRP, NEB, POT1, CREM, SNCA, MRPL37, DAB2, RNF114, DHODH, TJP2, MRPL47, ECHS1, UBE2C, RASA1, TTYH3, OPA1, NSD2, HGS, IQGAP1, H2AZ2, MRPS18B, SP1, PRKN, SURF1, XIAP, RAD17, RPS2, SMURF1, SH3RF1, TERF1, RPS27, POLR3C, SMN1, PHC2, MRPL32, HDAC1, AK2, HNRNPK, POLL, ASCC3, AKT1, CEBPA, RPS27L, ILK, GNL3L, ERBB2, SUMO1, PAFAH1B2, PRKACA, RPS6KA6, ERCC5, KLK3, NSUN4, CDC27, KCTD3, SYNE2, SCMH1, BAD, CUL4B, USP37, AURKB, GIGYF2, MAGEA11, TFRC, RANBP9, HSPA4, SUPT4H1, UBE4A, RYK, B3GALT4, EIF3B, SPTAN1, LAMTOR3, PRKDC, SNCG, DCPS, TGFBRAP1, PABPC1, TOMM40, HLA-B, DUSP3, ERLIN1, MZF1, RPA3, FH, EPB41, MED19, BUD23, MDFI, PTPRO, APC, CTSA, GOT2, MDC1, PPP5C, LETM1, CAPZB, ATF1, MAP2K5, HSPA9, MRPL50, DTX1, PSTPIP1, TBCE, CDK5RAP2, EPAS1, TMEM230, CALM3, EIF4E2, KCNA4, B3GNT5, MAPK1, CSK, NUP107, ZNF253, ITGA4, CSTF2, GSK3B, MAPK3, TCAF1, RAD23A, PSEN1, UFD1, UTP18, HNRNPM, TATDN2, RPL31, MAN2B2, TUBB, ANAPC16, ATN1, ANAPC1, ZNF16, MRPL52, RUVBL1, DMRTB1, TCIRG1, PMS1, STUB1, RPS20, HAS1, TGFB1, POU4F1, CMC4, DUSP6, PNMA2, KCNA2, RPS4X, TCERG1, CCDC85B, RAB37, THOC1, ANAPC7, WDR26, SERP1, UBA3, KRT18, KHDRBS2, TRIM55, WDHD1, POLR3A, FUBP1, COPS5, KHDRBS1, UIMC1, ANAPC4, DDX6, TSR1, BCS1L, MRPS11, SMNDC1, AGT, DHX40, HNF4A, PTGDS, CAV1, LYAR, BYSL, PAF1, CASP9, HNRNPC, YY1AP1, MAPK14, FUNDC2, SMAD3, POLR2A, RNF168, SORBS1, HNRNPD, GTF3C5, B2M, MYBPC1, OGFOD1, RPS10, MTCH1, VDR, UBAC2, PSMA1, RPS12, ZBTB16, IKBKG, MRPL57, RPSA, HDAC11, CTPS1, IKZF5, CDC26, MYC, MTUS2, HSP90AB1, FYN, SNRPD2, SGCG, MED1, FOXJ3, AR, ATXN2L, MRPL38, BRAF, CELF1, RBM39, CEBPE, KAT5, EPHA8, MAGEB2, ANAPC15, SNRPE, UBQLN2, TEK, PCLAF, SH3KBP1, PSMD6, MRPS9, PIK3CD, SMC1A, NDUFB8, HAT1, DFFA, POLG, JAK2, MAPKAPK2, NME2, MRPL19, CIITA, CDC20, KBTBD7, NDUFV1, RBPMS, CDC25C, CETP, PLEKHF2, NUFIP2, CASP8, SEC61B, CUL3, HK1, NOLC1, SF3B1, MVK, TINF2, ZDHHC3, PDHX, UCHL5, RBMS2, FXR2, CCDC91, CBX7, USP13, NLE1, MICOS10, PAN2, ITK, PPP2CA, YWHAZ, SIAH2, COPS6, COXFA4, TADA2A, TPGS2, TP53BP1, SMARCD1, PGLS, CTBP2, POLR2E, CREB3, MRPL44, EIF4G1, SNRPF, TLN1, USP5, SLC10A3, PTPN5, MRPL24, ZMYM3, RPS25, ATM, ZNF408, CDK2, AGO4, PDPK1, ELF3, TGFBR1, H3-4, SPG7, HBP1, NSFL1C, PAFAH1B1, NPPB, CDT1, ABCC2, SMAD4, PRDX3, NDUFS1, OTUD4, RHOXF2, HDAC7, PTPRR, NDUFS2, RALYL, AICDA, RPL8, PFKM, COPS8, ACAT2, KCNMB1, GTF3C2, MYO15A, RAC1, TGFB2, SYNCRIP, ARL2, U2SURP, EGR1, NBPF3, DUSP26, SF3A1, SREBF2, MRPL39, FBXW11, MLH1, DDX24, PYGL, TP53, PTPRC, JUP, EZH2, CFDP1, ADAM15, RPS6KA2, LIN54, QKI, RAD21, RPL14, ATR, HNF1A, RAB5B, RPTOR, AHCY, DLST, ECD, UVRAG, SND1, SLC12A3, CUL4A, UBE2D1, CSNK2A1, SNRNP40, RIOK2, SMG1, VPS72, SCRIB, NDUFB1, DYNLL2, MATK, TBP, SUMO3, RPAP2, SKP2, DHX15, PIN4, TMA16, ATP1A1, DNAJB2, FAF2, WNK1, ITCH, STAU1, MCC, IRF3, PIH1D1, BUB1B, EIF1B, FKBP2, AATF, PRDM1, CUL5, PHF3, DCAF7, HSPA8, PNO1, RUVBL2, YBX1, POLR1B, PRKAA2, HTT, NDUFS7, DAPK1, CUL1, COPB2, RPS27A, PRRC2A, WDR37, RPS7, TUBA1A, HNRNPH1, RPS6, KEL, SERINC1, NDUFS6, DST, BZW2, ABHD14A, DUSP4, CDC42SE1, NR4A1, PUF60, CSNK2B, HNRNPA1, USP7, BAX, RPL29, ATF4, RPS6KA4

Column: pone.0281637.s004.xlsx-SLE_up_hub_genes-Label
Caption: **S4 Table**  Detailed summary of the hub genes for the common and disease-specific gene signatures.(XLSX)  Click here for additional data file
Genes (893): SNRPE, TNFRSF10B, INSR, ARRB2, SUMO2, HSF1, RBL1, SPTAN1, NSD2, HLA-B, APPBP2, AIP, SPRY2, HNF1A, TSC22D1, GPRIN2, SP100, CLK1, NFKBIA, MYD88, PIAS2, LMNA, NOMO1, SP3, HADH, IDE, UBA7, PCLAF, XPO1, SNRPA, MCM5, SUMO4, FANCC, CLEC4G, MASP1, ZNF91, YBX1, COPG1, IRF7, MASP2, SAP25, FN1, LONP1, ATXN2, NEU4, LIG4, CCT3, ATP6V1C1, STAT5B, CXCL9, ACTA1, ARF6, NUP153, GAPDH, EPB41, CD200, ZBTB16, ENKD1, PITX2, SIN3A, PPM1B, UBE2I, CRKL, DNAJB4, SNRPF, PTPA, APP, ATP6V0A1, TK1, HDAC4, IQGAP1, PAWR, EEF1G, FOS, TRPC4, GLRX3, IRF1, PSMB8, AR, HDAC7, TNFRSF10C, DDX3X, VDAC3, VIM, SPR, SNRPB2, PPM1G, IFIT5, SEPTIN9, UNC119, LZTR1, USP8, EXD3, MBD1, CTNNB1, VKORC1, PCCB, CCT2, SMAD4, NOS2, PLXDC2, ATXN2L, IL27RA, IFNL3, TIRAP, DHX58, ZSCAN9, RPL24, ANXA4, CASP1, CHMP5, VCAM1, ZNF516, MLH1, RXRA, IL21, HDAC2, HNRNPAB, LYAR, ARPC2, PDIA2, CCNL1, FMR1, NOX1, SCP2, PPP1R3A, SOAT1, POR, SNRPC, GTF3A, IFIT3, ORC3, ADAMTSL4, RIPK3, OGT, ERBB2, RUNX3, NFIX, DAXX, IDO1, IFI16, MT-ND4L, MUL1, MYCN, FAM120C, NOTCH1, SOCS3, HDAC3, CHEK2, SF3A2, FRAT1, TIAL1, PPP1CA, HEY2, TFRC, COX17, STAMBP, BRCA1, CRK, CCNA2, SRSF7, SFN, TPRKB, TKT, PCBP2, TNFAIP6, CYP2E1, HSPA8, SHANK1, PSMB9, ACADS, UBE2L6, NIF3L1, ABCD3, IFIT1B, ME1, SNRPD1, POLR2F, PALD1, SNAP23, KPNA6, TXN, DEPDC7, TAF2, EIF3E, PSMG3, UBE2B, PIN4, XRCC6, EIF6, STOM, SP110, ALK, TSG101, TOP2A, IER3, HSPB1, FUBP3, SBDS, GBP1, SEPTIN2, NAA10, NUCLEOLIN, APEH, POLR1B, EFEMP2, GSPT2, PRKCE, SUGP1, IRF8, USF1, SMCP, TMOD3, KAT5, PSMA7, SMAD2, CD81, TOE1, DHRS1, SRC, EMD, CHMP4A, TAP2, BATF, NONO, ZNF622, IGSF21, HSPA4, ATF2, CSNK2A1, ALB, PAFAH1B1, KIT, ACOT8, IFIH1, PARP12, IFITM1, STK38, KRTAP4-12, GCSH, URGCP, SNX1, LDHA, GADD45GIP1, ZNF148, WARS1, ACACA, MCCC1, TLR8, TBK1, SNRPA1, ZNF281, TPRN, FLNB, RAMAC, IL12B, HNRNPDL, TAB1, C1R, LAP3, VCL, DDX42, IRF2, HNRNPC, SERBP1, CC2D1A, KARS1, MAVS, REL, TNFRSF1A, PRDX1, CDC42EP1, NR0B2, RIGI, IL1B, IFNAR2, MUC1, NAA15, DHX29, EXOSC4, ELANE, DSP, AARSD1, TAB2, MEPCE, ATP6V1B1, FLT1, SNRNP200, CCND1, CDKN1A, CRY1, ZNF184, RPL27A, STX4, RIDA, PABPC1, FADD, PTK2, UBA1, NFKB1, ATM, CALD1, SNRNP70, STAT4, TJP1, TOP1, PRKCD, IFIT2, GNAI2, PKM, UBE2E2, DNAJA3, DBT, CCNE1, YAP1, SLC35A2, ATP5F1B, ACTN1, TRPC6, GDI2, HNRNPU, DHX40, PIK3CA, SF1, MLST8, C10orf62, MSN, HSPD1, HOXA1, PLOD1, CDK9, AGT, LASP1, PIM1, IQSEC1, HARS2, TLK2, ATP6V0C, UBE2E1, NACA, DDX17, TACC1, IFNA2, TRAF4, PMAIP1, GRPEL1, GLS, LMO2, IL6ST, RCN2, ATN1, NTF4, SRPRB, PIAS4, BPIFB3, UBE2D3, GRK5, SPTBN1, EIF4G1, SRPK2, OAS1, CDV3, TRAF6, MCC, RTF1, DYRK1A, JAK1, PALLD, CDK2, RGS3, MTOR, PTBP1, GSR, USP54, EEF1A2, CLTC, PRDX6, MCPH1, CCT4, IFNB1, TDP2, TRIP12, ATG7, HSP90AA1, CYBB, NUP214, HERC4, VSIR, NDUFV2, MYOF, CCL5, SKP2, STAT3, SMARCA2, RASD1, ATG12, ZNF638, ESR1, PRMT3, SNRPD3, ICAM1, HOXB6, TAP1, PML, NUP62, UBQLN2, UBR1, MRPL40, DTX2, AZI2, SMAD3, IRF9, ATG5, F2, HNRNPA1, FBXL18, MX1, PABPC4, UBC, TYK2, DDB1, CFLAR, IFITM3, PSMC3, AHNAK, KDR, MYOC, TAGLN, TRAPPC2, NR4A1, P4HA1, CEBPD, VTA1, DCTN1, IRF4, KPNA1, ARAF, EGR1, TRH, HNRNPD, SRSF3, ECSIT, GANAB, UBAP2L, PLSCR3, UBE2F, SF3B3, HSPA1B, NAP1L2, TRMT61B, SENP1, HNRNPK, IFNGR1, SERPINB5, PITX3, PGD, FCGRT, ZFTRAF1, OSGEP, SPG7, RBMX, RELA, VCP, PLSCR4, CDK17, PRDM1, RERE, ANXA5, ALAD, HSPA4L, CNTFR, IFI35, XRCC5, VPS29, GTF2I, CD86, MDFI, BUD23, CAND1, PSEN2, DHX30, SDHA, ANXA2, SPI1, SMARCA4, RPS6KB1, PYM1, CYP2C8, TICAM1, CFH, CEBPA, NUP43, CDKN2A, CHMP1B, COPB1, SFXN1, ARID5B, NMD3, TRMT2A, TBX21, MAP4, TNFAIP3, TRPC7, SNX2, GABPB1, ZC3HAV1, CREBBP, ALDOA, ITGA4, CTNNBL1, CCL19, RNF31, OXR1, SNAPC5, ISG20, ZNF581, HACE1, ATP5F1A, NEDD4, ANXA11, PTN, FCGR1A, SH3GLB1, BRMS1, DEPP1, MYC, E2F1, SERPING1, PCED1A, VPS35, SAMD9, RPL38, SELE, RBBP4, IRF5, PPIB, ATP5PB, NOMO2, TRIM28, AKAP9, MAP3K7, ZNF302, OAS3, SNCA, PHF11, RPL31, EIF1AD, HERC3, DNAJB1, ATIC, NME2, CCER1, UTP4, PLEC, VIP, H3C14, PLS3, IFNL1, PITX1, PC, PHGDH, TP53, EZR, VDR, PLS1, UBA2, NOC4L, TP53BP1, DAZAP2, FOXO3, SF3B4, BST2, LSM4, SELP, EP300, IL10, CXCL10, IFI6, CD19, YTHDC1, CCNB1, IFI44, CBX4, RNF11, TDRD7, EIF2AK2, DSTN, CTBP1, YBX3, MATR3, HERC5, RSAD2, TFG, H1-2, ZNF142, RPS27A, IP6K2, FASN, CIITA, CXCL11, TNFRSF10A, USP18, CHD1, USP21, SNX6, ISG15, CPT1A, FCER2, PXN, SYK, B2M, HDDC3, MAFB, TRIM25, JAK2, NAMPT, RAD23A, CLIC1, HGS, ZNF764, GTPBP4, THY1, UBA5, HERC6, CHUK, IFNA13, RBM48, SCO2, SIRT7, EGFR, MED15, HOXA9, RTP4, ELP2, TSNAX, MED23, TSPAN6, DDA1, INTS11, RNF125, FBLN1, H1-5, GCLM, TRPC3, CSNK2B, PRDX4, TP73, UBD, PLEKHO1, CYC1, IL2RA, STAT2, TAPBP, LGMN, CASP8, LSM1, IFNA7, SUMO1, MCAT, ZC3H15, HNRNPA2B1, JMJD6, TNF, LMAN2, RBM15B, IKBKE, TOLLIP, CCDC47, PDIA3, ALOX5AP, SH3GL1, WDR1, TKFC, ATP6V1E1, WARS2, DOT1L, OAS2, RIPK1, MAP3K3, SMARCB1, FLNA, ACTN4, IGF2BP1, HAGH, PCCA, AGPAT2, TNFSF10, ILK, NECAP2, RAN, CEBPB, ONECUT1, LY6E, ADCY7, UBE2N, C1S, APOE, CUL3, UBE2E3, MVP, SERPINA3, PGLS, S100A7, SARS1, EMILIN1, FTSJ3, SRPK1, BLM, HBG1, DEUP1, PFN1, VASP, CBX2, TBCD, IFIT1, PTPN2, UBE4B, MYH9, ATF3, GFAP, CFL1, LGALS9, MAPK6, TIMM44, PSMA1, ILF3, IRF3, A2M, BAG6, MX2, ELF3, ERCC2, IFNA14, DCD, PLSCR1, HOXC9, RPL30, VPS4A, DLK2, PRDX2, HRG, TUBB, TARS1, UBE2D1, HNRNPA3, TCF4, TRPC5, CCDC33, P4HB, EEF2, DDB2, PQBP1, OASL, PDCD10, NOD2, GSTP1, TRAF2, PCBP1, ABCF2, TRAF3, CTBP2, TANK, CAMK2A, CHMP1A, MAST1, S100A10, RPLP1, PLOD3, FUT4, STAT6, LTN1, HSP90AB1, SMURF1, KRR1, MCCC2, IL2RB, TRADD, TRPC1, RACK1, ZBP1, ACP5, CD40, MRPL53, SOX10, DNAJA2, LSM8, NTN4, UGP2, IFI27, G3BP1, PTP4A3, PPP1R10, SSB, FARS2, SLPI, BCL6, IRAK1, SNRPD2, CDC37, BCL3, RRN3, PRMT1, TANGO2, CHMP4B, USP33, SHMT2, OGDH, MDC1, SP1, KHSRP, OPRM1, IL7R, AGFG1, CR2, ENO1, SHMT1, ZNF318, SNRPB, THRA, HIRIP3, IGBP1, IL12A, IFNG, CCL2, EWSR1, BTRC, FANCA, YIPF3, ABHD16A, CALR, STXBP2, HELZ2, SEZ6L2, ANXA7, VPS26A, IL6, PLAUR, TUBA3C, ACLY, HNRNPL, SLC25A6, AAAS, STAT5A, NSF, MAPK1, ILF2, PTPN11, PGK1, TXNRD1, KRT18, ELAVL1, GSTK1, STX7, NPDC1, WDR33, GPI, XAF1, IKBKG, HLA-G, CTTN, IFRD2, JUN, SARAF, H1-10, TTR, GNL3, SHC1, SMN2, HDAC1, STING1, STAT1, RNF32, CNOT8, PHLDA1, TRIM21, NLRC5, IQCN, PDGFRB, HNF4A, ANXA3, KDM1A, PIAS1, MED14, IFNA1, QTRT2, CPSF6, PHKG2, PYCARD, TNFRSF10D, HLA-A, NMI, MOV10, RDH11
